Paper: PMC11552692
Gene lists read by software from the paper's tables and supplementary files (Rummagene). Names were converted to human gene symbols, whatever the organism studied; row order is not kept.

Column: v1.xml-Table_1-Name
Genes (16): TRPV3 PKD2 TRPM4 TRPC6 TRPC4 TRPM8 TRPV4 TRPA1 TRPM2 TRPV2 TRPV1 TRPC7 TRPC5 TRPC3 TRPC1 GAPDH
